Paper: PMC5822558
Gene lists read by software from the paper's tables and supplementary files (Rummagene). Names were converted to human gene symbols, whatever the organism studied; row order is not kept.

Column: 13148_2018_456_MOESM1_ESM.docx-0-Gene
Caption: in the exonic part of various genes located close to the centromeres (n = **1**)  Table S1. Sequence information for the ddPCR assays used in the present study. Table S2. The PCR thermal cycling conditions (T100 Thermal Cycler, Bio-Rad). Table S3. Gene copy number states of ACTB, C-LESS, and the 4Plex in the 34 colorectal cancer cell lines. Figure S1. Droplet dPCR amplification of a non-CpG containing sequence shared by members of a gene family (approach A) provides poor results. Figure S2. Individual control assay candidates from approach B. Figure S3. The 4Plex shows a consistent amplification pattern across the cell line panel with V9P as an exception. Figure S4. Non-normalized VIM concentrations are lower with a control assay included in the reaction. Figure S5. A tendency of lower variation in 4Plex-normalized target gene concentrations is seen in replicates of the same sample. Figure S6. PoDCall, the algorithm for automated threshold determination, corrects for shifts in baseline fluorescence between samples and performs better than the QuantaSoft software. (DOCX 791 kb)
Genes (19): ACTB, ALDH1B1, ALDOA, ANKRD30A, CDO1, CYCS, EPHA3, HAO2, IGFBPL1, ITGAD, KBTBD4, MRPS5, NIPA2, PLEKHF1, SAMSN1, SEPTIN9, SYT10, TTC5, VIM
